Paper: PMC8034450
Gene lists read by software from the paper's tables and supplementary files (Rummagene). Names were converted to human gene symbols, whatever the organism studied; row order is not kept.

Column: JCMM-25-3258-s008.xlsx-A1-gene1; JCMM-25-3258-s008.xlsx-A1-gene2
Caption: more genes had concurrent mutation with KMT2D, FAT1 and ATM in subcluster B1 (Table **S2**)  Table S2  Click here for additional data file
Genes (25): ABCA13, ALMS1, ARID1A, ATM, BRCA2, DNAH9, EP300, FLG, HMCN1, KDM6A, KMT2A, KMT2C, KMT2D, LRP1, MACF1, MAP1B, MDN1, MUC16, PHF3, PIK3CA, RB1, RELN, TP53, TRRAP, TTN

Column: JCMM-25-3258-s008.xlsx-A2-gene1; JCMM-25-3258-s008.xlsx-A2-gene2
Caption: more genes had concurrent mutation with KMT2D, FAT1 and ATM in subcluster B1 (Table **S2**)  Table S2  Click here for additional data file
Genes (25): ARID1A, ATM, CDKN1A, ELF3, ERBB2, FAT3, FAT4, FGFR3, HMCN1, KDM6A, KMT2C, KMT2D, LRP2, MACF1, MUC16, OBSCN, PIK3CA, RB1, RYR2, STAG2, SYNE1, TP53, TTN, XIRP2, ZFHX4

Column: JCMM-25-3258-s008.xlsx-B1-gene1; JCMM-25-3258-s008.xlsx-B1-gene2
Caption: more genes had concurrent mutation with KMT2D, FAT1 and ATM in subcluster B1 (Table **S2**)  Table S2  Click here for additional data file
Genes (25): AHNAK, AHNAK2, ARID1A, ATM, COL7A1, CSMD3, ERBB2, FAT1, FAT4, FBN2, FLG, KDM6A, KMT2A, KMT2C, KMT2D, MACF1, MUC16, PIK3CA, RB1, RNF213, RYR2, SPTAN1, SYNE1, TP53, TTN

Column: JCMM-25-3258-s008.xlsx-B2-gene1; JCMM-25-3258-s008.xlsx-B2-gene2
Caption: more genes had concurrent mutation with KMT2D, FAT1 and ATM in subcluster B1 (Table **S2**)  Table S2  Click here for additional data file
Genes (25): AHNAK2, ARID1A, CREBBP, CSMD3, CUBN, DNAH8, EP300, FAT1, FGFR3, FLG, HMCN1, KDM6A, KMT2C, KMT2D, LRP1B, MACF1, MUC16, MUC17, NEB, PIK3CA, RB1, TP53, TTN, XIRP2, ZFHX4

Column: JCMM-25-3258-s008.xlsx-B3-gene1; JCMM-25-3258-s008.xlsx-B3-gene2
Caption: more genes had concurrent mutation with KMT2D, FAT1 and ATM in subcluster B1 (Table **S2**)  Table S2  Click here for additional data file
Genes (25): ADGRV1, ARID1A, ATAD5, CNOT1, CREBBP, CUBN, ELF3, EP300, ERCC2, FAT1, FBXW7, HMCN1, ITPR2, KDM6A, KMT2D, MUC16, NCOR1, PIK3CA, RB1, RYR2, SPTAN1, SYNE1, TP53, TTN, WDFY3
